Paper: PMC7928203
Gene lists read by software from the paper's tables and supplementary files (Rummagene). Names were converted to human gene symbols, whatever the organism studied; row order is not kept.

Column: dvaa022.nxml--Unnamed_0
Caption: high-concentration group, many of the genes that were differentially expressed also demonstrated differential methylation (**Table 5**)  genes differentially expressed and methylated in cells after low-dose (1 µg/cm2) PM2.5 treatmentAfter 24 h, single exposurePDE4DWNT9ACADM1AHRRSMOC1C2orf54TMEM229BLINC00511After 7 days of repeated daily exposureTNS1LINC00886COL5A1
Genes (35): ADM, AHRR, ALDH6A1, AMOT, ARHGAP24, ARL4C, ARRDC4, ATP1B1, ATPSCKMT, COL4A4, COL5A1, CSTF3, CYP1A1, CYP1B1, DIAPH2, DUSP10, ENDOD1, GLUL, GPNMB, H2BC21, HOXB9, KCNAB3, KRT5, NR1D1, NUAK2, PLEKHA2, PRSS21, RPS6KL1, SLC2A1, TBC1D2, TNFRSF12A, TNS1, TP63, TRIM24, TXNIP

Column: dvaa022.nxml--Gene_symbol
Genes (9): AHRR, CADM1, COL5A1, MAB21L4, PDE4D, SMOC1, TMEM229B, TNS1, WNT9A
